Paper: PMC13336869
Source: Rummagene, which extracts columns of genes from supplementary tables. Genes are given as human symbols even where the study used another organism, and not in the table's order.

Column: ADVS-9999-e76186-s001.xlsx-Table_S3B_PBMC_Perturbation-Unnamed_2; ADVS-13-e76186-s002.xlsx-Table_S3B_PBMC_Perturbation-Unnamed_2
Genes (783): SMAGP, CDC16, TPM4, OGA, G0S2, HMGA1, KIAA0930, NR4A2, TIPE1, CTSC, NADSYN1, NUBP1, ZNF570, SERPINB9, TUBA4A, GFOD1, SMIM14, MS4A12, FOS, DLEU7, CD93, SLC35A5, RALA, VNN1, HSPE1, C1QBP, MED31, CD160, CALHM6, ICOS, ADGRE2, CXCL16, FTH1, METTL25, PIM1, SPART, S100B, CNP, CXCL1, DEFB1, SLC6A12, BCL2L14, CD68, BRIX1, TUBA1A, VCAN, RIOK1, GMPR, TXN, RNF8, SCIN, TES, CCL3, TBL1X, DDIT4, TARBP1, PRDX4, STEAP1B, TMX2, TIGD2, DDX41, PLIN2, RPAP2, EIF4EBP1, SLC40A1, LDLRAD4, CCL7, COXFA4L3, GAPT, SLC23A3, CDKN3, IFRD2, CKS2, HES4, CD1B, COCH, BACE2, ZC3HAV1, FABP5, IL27, H2AZ1, ALCAM, COG3, CYP1B1, PDRG1, KIF23, ACSL4, PPIF, RHOH, SDR39U1, TAOK2, GNG11, HBA1, PIM3, MASTL, XAF1, SERPINE1, NR4A3, MRPL49, MRPL18, PHACTR2, SYTL3, CPED1, KLHL24, VMO1, CCDC28A, CYP20A1, LAMP3, GOLM2, SECTM1, SERPINB1, CCDC22, IL2RA, SCIMP, GPR174, CARD16, PNPLA8, CD14, TSPAN2, CLIC3, CSRP2, PKIB, PNMA1, BCAS2, FPR1, GPR146, PLAC8, BCL2L11, TGFBI, HNRNPU, LTA4H, SERPING1, ZNF32, EEPD1, ICAM4, TCTN3, STK35, CPNE3, GBP3, FCGR1A, IRF8, MTSS1, SPTLC2, CRTAM, GADD45A, IER3, QPRT, NAB1, CCR1, AKR1C2, DNAJB11, TNKS2, VASP, CD86, ACOD1, SUCLA2, APOBEC3B, PTPRCAP, VPS45, USP9X, DIPK1A, CEBPB, PKM, CCL2, HOXB3, CKB, PPA1, H1-2, ZG16B, PPP1R17, DUSP10, VILL, CCL8, MIS18BP1, P2RY10, APEX2, CXCL9, HERPUD1, NRIP3, S100A9, ZNF84, POLR3A, STX17, SLC25A37, ZNF502, IL1RN, DAB2, OSM, TYMS, TRMO, IDO1, PIGK, MID1IP1, STX11, AGO2, PLEK, SLC7A11, ECHDC1, TRMT6, RAB38, LY6E, CXCL3, RUBCNL, NR1D1, NDEL1, AQP9, GK5, NUPR1, WWC2, CXCR6, FAM43A, HSPD1, EXOSC9, MTA1, TCEAL9, RPIA, RECK, RIGI, SAR1A, RNF138, S100A5, HERC5, HCK, IL4I1, SLAMF7, OASL, NOP58, CXCL8, IGFBP4, FUCA1, TXNRD1, ZNF382, TSLIG2, FRMD3, LRRK2, ELL2, IFIT1, FLVCR2, TMEM176A, KCNAB2, ACRBP, GADD45B, S100A8, LACTB, MSR1, TDRD7, CAV1, GNG4, PLAU, CLECL1, CCT2, SDCBP, MS4A7, CAMK1, NUDT2, SLC37A1, BCL2, TMSB4X, NUCB2, FBXL6, REV1, AHDC1, KCNMA1, AQP3, DDX21, PRKRIP1, ZFHX3, ZNF235, FCRL4, CD5, AIM2, CASP1, TMEM123, SCPEP1, CDK13, CRAT, HSPA1B, SLC25A39, HSPB1, RSRC2, VPREB3, FAM168B, YWHAH, BTG2, IL24, SLC27A3, RABGAP1L, SPHK1, LRRC25, LYZ, CEACAM3, ALAS2, MAP3K7CL, AKR1C3, CAT, ZNF22, POLR1C, YPEL5, MRM1, SDF2L1, VMP1, STAG3, KLF10, LAP3, TNFSF13B, TIMP2, CRK, XBP1, BICD2, GZMM, BATF, TATDN3, ZFAND2A, HSH2D, SELL, HSPA6, CD36, HOXA9, GUCY1A1, PTPN6, SNX10, ZNF331, PIK3IP1, PERP, KIAA0232, CD69, DAPP1, GBP1, HAVCR2, TRIB1, FEZ1, NFYB, LSP1, PRF1, MACROD2, CXCL5, ZNF800, TLR8, VSIG1, IDH3A, KCNG1, TCTN1, CLEC2D, CCND2, CREM, ATF3, EXTL2, DNAJB1, LILRA5, H2AX, HBA2, BIRC3, CD80, ZDHHC7, CCL4, CA2, IMPA2, BATF2, GAPDH, LRIF1, PROC, MARCKSL1, ARL5B, IFITM2, SLC39A8, UBE3C, CCL1, INPP5A, MCRIP2, SMPDL3A, DDX60, SLC43A2, RSAD2, LYPD2, LTV1, MCEMP1, CENPS, ITGAV, CCNA1, TALDO1, PTMS, CTSL, PRNP, SLC11A1, TNRC6C, PMAIP1, C3orf18, SRSF1, CD8A, FPR3, MMP7, AKR1C1, PID1, NCF2, COL7A1, STXBP2, CAVIN2, S100A10, ZNF701, HSPA5, RMDN2, STX18, LRRC61, CD74, ZNF354A, LILRA3, HESX1, ACTN1, HMOX1, DOK2, CLU, ANKRD37, RRAS, ATP6V1F, TMEM9, JUN, SLC31A2, RGS19, FCGR3B, ZMYND15, HMSD, CXCL10, BANK1, NME1, SLC33A2, SLC25A4, MS4A4A, VPS37B, NDUFV3, MT2A, RNASE2, AP3B1, MAK, ELF2, ZNF263, C1orf162, CAPG, SNAPC1, PTGS1, DRG2, PLEKHA1, GBP2, MMP19, SPARC, TYROBP, RORA, PHLDA1, GCLM, SC5D, RAB3GAP2, ZSCAN21, STAT5A, PURA, LGMN, TIFA, HSPA8, SOD2, RABEP1, ID2, POR, IFIT2, CMTM5, MSRB2, CRLS1, GBP4, HSP90AA1, CXCR4, GPR18, PIK3R5, C1orf122, HEATR6, H4C3, GPATCH4, ADK, PLEK2, HSPA1A, RFLNB, CCNH, EAF2, CD8B, GLIS3, S100A6, KMO, ISCA1, IFIT3, HPGD, TPST1, IFI30, TRIM16, RAMP1, FOXK2, ZNF236, CD300E, CSTB, HLA-DOB, ZMYM1, GPR171, BCAT1, EGLN3, MNDA, HPSE, ETFA, MLH3, ATP1B3, ABCC4, FBF1, CD48, OAS1, PNP, MAP3K8, CDK5RAP2, MRPS23, CPNE2, SERPINB2, IFRD1, GRPEL1, TIMP1, PLAAT2, IL13RA1, ODC1, MX1, TAF1B, CD38, DUSP5, AZIN1, SKP2, IFI6, ICA1, MAP3K13, SCARB2, LPXN, CHORDC1, CST3, IL1R2, CKLF, ATXN1, TVP23A, GZMB, AURKA, TYMP, HSP90B1, CTSD, NQO1, MANF, NPC2, ID3, ABCC3, IL7R, RGS2, ZNF512B, CH25H, CXCL12, JAML, LTA, TRPM2, IRGQ, H2AC6, GLO1, HLA-DMB, EGR1, ANXA2, TAF1D, TSC22D3, UBE2D1, ZNF529, ZNF846, EPB41L3, COTL1, SEL1L, PDPN, HLA-DRA, NDUFAF5, SLC18B1, CXCL2, SLC25A38, TBC1D4, CXCL13, IFNG, NHP2, PXMP4, BHLHE40, CCDC50, HVCN1, CD274, TCP1, CXCL11, ZNF277, PLSCR1, HBB, ABHD4, PFN1, PLAUR, ZNF837, PLAAT4, PNRC1, HSP90AB1, SLC35B1, CLEC2B, CENPW, PPP1R15A, ROM1, HS3ST1, MARCKS, NHERF1, SMOX, TMED7, RXRA, RGCC, COX5A, APOBEC3A, ATP6V1H, HAPLN3, HSD3B7, TLR6, JMJD6, SLC16A3, SEC11C, SAT1, IL6, NACC2, ZNF256, COL6A2, HLA-DRB1, S100A4, HSPH1, RASSF1, TSPAN13, KIF3B, L3MBTL3, TNFSF10, ZNF354B, IFI44L, MOSPD2, PDGFB, RASGEF1A, VAMP5, GPNMB, IFITM3, GGH, LGALS8, ST3GAL1, SEC23B, KDM6B, LGALS3, TMEM176B, CCL22, CREB3L4, TST, GTF3C5, JAKMIP2, TMEM106C, C5AR1, ATF5, ISG20, OLR1, CA6, CACYBP, LUC7L, MGST1, JPT1, SINHCAF, APOBEC3G, KLF6, IFI27, ZNF117, ATP2B1, SDS, ACTB, NMB, NINJ1, GIMAP7, FANCC, CD7, IL23A, CST6, PPARG, RAB3GAP1, PIM2, SERPINH1, SAMD9L, KCTD5, SLC30A6, DCSTAMP, SEC61B, MMP9, PRR7, RUFY1, F13A1, GGNBP2, CLEC5A, PSMG3, GCHFR, TRAT1, MYDGF, CLK1, ZC3H13, NR4A1, ACTG1, S100A12, HES1, CD9, RHOF, PRRG4, TIPARP, CTSB, NUFIP2, SP140, FCAR, LMNA, ISG15, OXCT1, ZBP1, ALOX5AP, CRIP2, TMA16, PTP4A1, VRK2, INSIG1, PDGFRL, VIM, ASAH1, THBS1, SRF, PGM2, IL1B, CST7, ANXA5, TRPM7, GBP5, ANXA1, THBD, NFKBIA, SRGN, MYOM2, LAG3, ACP5, RAB40C, SH2D2A, MXD1, RETREG3, FCGR3A, GLUL, EDN1, AK3, LIMS1, C12orf57, LILRA2, POLB, QPCT, ANKRD22, RAD51B, SIAH1, WARS1, SSH1, SGCE, DNAJC25, PCF11, NUP42, ADGRG3, RPL22L1, ERCC4, RGS1, EXOC3L1, CYBRD1, C4orf46, SDC2, EREG, STAT2, RASL11A, SLC19A2, KIR2DL3, FASLG, NUS1, CYP27A1, SOWAHD, SLAMF1, MDC1, CD40, DUSP1, YPEL1, CCR7, CTSS, NEXN

Column: ADVS-9999-e76186-s001.xlsx-Table_S5A_T1D_DE_genes-Unnamed_2; ADVS-13-e76186-s002.xlsx-Table_S5A_T1D_DE_genes-Unnamed_2
Genes (2132): NKX6-1, PAM, DUSP26, PID1, RCAN2, MKNK2, ELF3, FFAR4, BAG3, COL4A1, CCN3, TSPAN11, SPMIP6, NDUFAF3, ADA, PLAT, CAV1, TMEM37, HLX, PHLDA3, CTRC, MGAM, TFF1, FDPS, P4HA3, HLF, FMNL3, SPON1, MLXIPL, PRSS22, PLTP, OLFM2, RBPJL, FIBCD1, CDX1, CENPE, UCP2, CPLX2, C1orf54, TPM4, VSIG10L2, LAMC3, IGFBP6, DHRS2, C6, APOC2, TAX1BP3, ESAM, SERPINB2, CLDN6, ENC1, SCGB2A1, MUC1, CHAC1, LGALS1, DLK1, SERPINH1, ODC1, IL13RA2, PDGFRB, ITGA1, SLC12A5, HLA-DPA1, EDN3, PRR16, ANPEP, CTSB, COCH, CPA3, FN1, PDE4DIP, SPRR2F, SFRP5, CCL14, COL8A1, EPHB6, SMIM32, GAPDH, EFHC1, C19orf33, GDPD3, MMP7, DYNLL1, DNAH17, TNFRSF21, NPAS4, RHPN2, BEX3, C1QTNF4, H4C5, ARL4D, CCNB2, CD300A, ADAM12, UGT2B7, SPARCL1, RASL12, ENO1, RCAN3, BARX2, PRRX1, SEMA3G, TXNRD1, PAMR1, PPP2R2B, INA, PRPH, H2BC8, TNFRSF4, TNFSF4, GLIPR1, RIIAD1, ARL14, B4GALT1, GASK1B, SH3BGR, RPRM, ACSL1, GPR84, CRABP2, TMEM273, CD7, MDK, HSPA12B, INHBA, HLA-DQA2, OLFML3, APLNR, EVI2A, GXYLT2, DDIT3, NELL2, CRYAB, KCNJ3, AMY2B, VNN2, CKS2, FAM20A, CACNA1A, NAV1, MALL, ZNF521, EVA1B, QDPR, PLEKHO1, FOXF1, ANXA5, GBP4, AGRN, PCDH9, TFPI, LENG8, STAB1, SMOC2, CA9, CEND1, IL2RG, APLN, CLDN4, DACT1, EIF1AY, CCDC34, HSD17B2, CPE, STC2, C1QL1, MYLK, BCAT1, CCL5, COXFA4L3, SHISA2, CYGB, LILRB4, GMNN, CALHM2, FHIT, SCARA3, ANXA10, TAF9, MANF, CEL, PRPS2, PHGDH, RAMP3, RETREG1, HABP2, CFB, KRT17, CLGN, PDGFA, NEFM, HSPG2, ERFE, CSF2RA, INHA, LAMB3, FOSB, SLC7A11, MT1F, CSTA, FAM241A, GJA1, TSPAN8, LYPD3, DYNC1I1, SH3PXD2A, IRF1, MT1H, NSG1, COX17, KCNJ6, WSCD2, TSLP, LSP1, JUNB, MLF1, AXL, EIF4A3, ALDH1A3, PDGFD, GNAO1, KLRC2, LGALS3, DUOX2, NUPR2, PAIP2B, IL22RA1, C22orf42, PPM1K, THSD7A, SOCS1, EFNB2, C3, SPC25, RPS17, H4C3, SPTSSB, CLIC2, ITGB2, FGR, IFITM1, TNFSF15, KCNK16, ALKBH2, PLEKHG1, KRTDAP, GEM, LY96, TGFB1I1, ETS1, TCEAL7, PCDH7, HOOK2, PROX1, COL4A2, APOA1, FSTL1, HMOX1, TRPM6, IL36B, UBD, TASL, MRLN, NRGN, PMAIP1, CLDN9, STRA6, SLC3A2, COL1A1, RAB33A, CD99, ECM1, CCBE1, FBXO2, CES1, MYH15, TUSC3, CFC1, GDA, SERPING1, S100A16, JUN, PYY, CITED1, SPRR2A, HCFC1R1, PLAU, HLA-DQB1, TUBB6, CHGB, HMGB2, ALOX5AP, NPPC, SLC16A3, MFAP2, PAK3, ADAMTS9, NNAT, HSPA2, PARVB, POPDC3, TM4SF18, PPL, CD14, TWIST1, GJA4, ANXA3, REG3A, FYB1, KIF1A, COL18A1, TNFRSF11B, MMP10, FRZB, CHMP1B, CARTPT, PELI1, COG3, UGT2A3, BRS3, KLK4, PMP22, C3orf80, OSM, PIGR, F2R, PTP4A3, LOX, TUBA4A, MEP1B, ICAM2, PIM3, ASCL1, CENPK, S100A13, RUNX3, NOTCH3, C1QA, ZFP36L1, HERPUD1, CDH17, SLC15A2, STMN2, PER1, TMEM119, GMFG, RGS16, HTR3A, NQO1, CLDN10, METRN, PCLAF, LAMP5, C1QTNF3, SPX, ENG, OSR2, IGFBP7, PASK, TUBB4B, SAT1, SV2C, IFIT1, AKR1C3, AFAP1L2, AREG, MUC5B, ADAMTS6, CST6, DEFB4A, MIS18A, IMPA2, CYP1B1, SGCA, FKBP11, NGF, FLRT3, SYT1, IER2, PTGS2, AMY2A, LBH, FMO2, ACKR3, REEP2, SERPINB1, RND1, NCEH1, HTRA1, SH3KBP1, HLA-DRB1, GIMAP4, KLK1, IL23A, C6orf58, CREB5, NCOA7, GJD2, HSPB1, FCN3, CADM1, CHI3L1, PDIA2, EMP3, CXCL6, CCL3L3, PRKCB, PLIN2, MAP3K8, FAM131C, CDT1, WWTR1, CEMIP, VASN, VSTM2L, TAC3, APOC1, STXBP1, GZMA, LIF, FJX1, CXCL12, HSP90B1, IL33, SLC6A6, MTHFD2, CASP9, KITLG, FAM229B, SEZ6L2, SNAP25, S100A10, CFH, NEURL3, HES1, RNASE6, APOC3, BIRC7, PDE3B, MYL9, CHST2, MUC6, CD59, NDUFB3, CSF2, PHACTR1, CTSL, NES, AEBP1, WDR74, KIF2C, NXPH3, SPOCK1, NUAK2, CDHR5, NT5E, UBE2C, FGFR3, SEMA6A, CXCL2, CPA1, IRF8, ST18, DMRT2, CD8B, CRH, CTAG2, ISLR, LDHA, SLC38A5, STX1A, JSRP1, ALDOB, C6orf132, GHRL, NBL1, CD74, HPD, KCNN3, IFI16, FKBP1A, RAB31, TGFB3, GPRC5A, PLXDC1, AGR3, ANK1, SCGB1D2, CCL2, DMAC1, TGFB2, KCTD12, HMGA1, GPC6, EFEMP2, CD200, CD36, PAG1, APLP1, STING1, BNIP5, P2RY6, GPR183, CYP17A1, NID2, ATF5, HHEX, TGFBI, LRATD1, PLCE1, UQCC2, MEF2C, LAD1, SMIM30, RAPGEF5, TMEM100, CLDN11, TNFSF10, ADRA2A, HAPLN3, AZGP1, NDUFB1, NRP1, KCNQ2, CCR1, SLC22A3, NRP2, TMED6, TNC, CD3D, FGF7, DYSF, LGI4, ONECUT2, TM4SF5, CD8A, MEDAG, CYB5D2, LCP1, ARC, HCST, ICAM1, UPP1, SLCO4A1, FGF13, IGFBP5, CLPS, MS4A4A, SCRG1, RPL17, RPS4Y1, C3orf38, MUC13, GZMB, IL1RN, CD24, RNF152, SLA, CTRB2, GABRB3, DHRS9, GOLIM4, HCK, IGF2BP2, TUBA1C, SLIT2, AFAP1L1, EDN2, LAIR2, FSTL3, SSTR2, MEOX1, CALD1, ERG, ATP6V1D, ANXA13, PDPN, SLC22A17, ADIRF, CUZD1, SPRY1, MCM10, ALKAL2, C2CD4B, CSPG4, SLC7A2, SLC43A3, GABRA1, PLCXD3, PMEPA1, LGALS2, AQP8, ATP10B, FAP, FNIP2, CCDC28B, BCL2L15, ATF3, NDRG4, CYP3A5, SAMD5, SCG2, PRXL2A, SPTBN1, ARPC1B, TNNI2, CA4, PARM1, PDX1, ISG20, CPA4, HTRA3, CSTB, COTL1, CXCL17, OTUD1, POU2AF2, GPX2, TBX2, SERINC2, HOXB9, MAT1A, TM4SF4, KRT6B, FPR3, MRC2, RTN1, APCS, DIO3, GADD45B, ZG16B, ANKRD37, PHGR1, GPRC5C, PSAT1, PI3, CEP126, PTGES, RHOB, SCN1B, NTM, CYP2E1, VWF, LY6E, ANKRD1, KRT6A, SLC6A17, TSPAN2, CCN1, FGFBP1, NDRG1, CDH6, CELA2A, PNMA2, SERPINI2, KMO, GIMAP6, AMZ2, CDKN2B, TMEM233, KLRB1, CHN1, CELA3A, NR1D1, CDX2, ITPKB, ADCY3, LMO7, KCNG1, JCAD, ANTXR1, GALNT9, LST1, AP1S2, DMBT1, CELF4, IL24, EDIL3, ARID5B, DUT, C5AR2, PCSK2, AIF1, NLRP1, NPC2, APOBEC2, IL10, MGST1, SCGN, LRRC17, FABP5, PAPPA2, G6PC2, MMP14, FXYD2, DKK1, TXNIP, CDH2, VSIG4, HOXA3, TMEM204, OLFML2A, EMCN, TM4SF1, S100A8, MYL1, PLP1, CLEC14A, PFN1, SPRR1B, ERP27, HMGCS1, KRT81, RASGRF1, AGTR1, SNCA, PPP1R3E, SMOC1, PDZK1IP1, LTBP1, MAFA, OASL, HGF, KRT7, NGFR, SEMA7A, MYOM2, TPPP3, TMEM45A, CXCL10, ITGA11, CFTR, GPR4, STX3, H2BC12, TGFBR2, PGM1, CTHRC1, ACTA2, FNDC4, MAP1LC3A, CYP1A1, RASIP1, PDLIM7, BBC3, PDK4, APOD, SLC7A5, RXRG, GDNF, IL11, TIMP1, RGS10, LEPR, DNAJB1, FOXC1, SRPX, SYT5, COX4I2, NOX4, NCALD, DEFB1, TRIM63, SLC6A14, A2M, SYNGR4, DENND2C, CNTN1, CHGA, CALB1, C14orf132, TACSTD2, GRAP, TWIST2, CD8B2, APOA5, PTGS1, CLPSL1, CEACAM6, STK17A, CALY, GABARAP, QPCT, TEX11, ZNF503, CHEK1, CTRB1, MSLN, ECEL1, SOX8, SPRY2, CCL20, CD48, SLC67A1, IFRD1, LMTK3, AQP5, TNFSF9, MCAM, THBS1, FILIP1, GLRX, REL, NKX6-2, PHLDA2, BICC1, SPOCD1, KCNMA1, KDR, RCAN1, PTPRT, C1QC, MMRN2, CHODL, MUC12, H2BC21, MSC, HOXB2, PCP4, HEXB, FGF19, SLC3A1, CDCA3, HIGD1B, MLIP, SOX11, EGFL7, ANKRD36C, ANXA2, ITM2A, PLVAP, TRIM29, CD109, IL1A, SERTM1, SLAMF7, BMX, IFI44L, FCER1G, RETN, THBS4, ARHGDIB, DUSP4, NKX2-2, SFN, CCK, GFPT2, PTTG1, PLA2G7, RAMP2, MYOM1, CALCB, NDRG2, GHRH, JAG1, ANO1, GPX3, AQP1, DHCR24, AGT, HSPA5, SPARC, SERPINA6, PTN, C1S, CCL4, TGIF1, LIPH, C6orf141, CARD16, TFF3, LCP2, AKAP7, LRP1, OTULINL, EMP2, CFD, CNMD, PRRX2, INSIG1, AKR1C2, WNT6, NPW, BCHE, HLA-DPB1, MISP, HRH2, ITGB8, NR0B2, MYO3A, GSN, ISG15, PCSK1N, RASD1, DCN, TRPV6, ADCYAP1, SYT11, NEFL, POMC, CD248, COL6A1, UGDH, SPP1, MYO1A, FGB, HES4, PILRA, COL5A3, C4BPB, GLUL, HRK, MS4A7, FTL, LZTS1, PAPPA, GUCY1A1, VMA22, ADAMTS5, ELN, TIE1, CLU, IL3RA, TAF12, TMEM236, TPM1, NOL4, RGS1, HS3ST2, S100A4, MLLT11, LCN2, APOH, KRT8, ZFP36, SLPI, GADD45A, SULF1, HLA-DMB, PNLIP, PLK2, BAALC, BCL6B, TTR, PLXDC2, FAM107A, AK8, NCF2, ARL6IP1, TNFRSF12A, CX3CL1, CDC42EP3, EFEMP1, LTB, KYNU, TBX3, CALCRL, NR2F1, TNF, PLAC8, NANOS1, PSG1, ALPL, CCL15, TFF2, OSGIN1, ACVRL1, CAPG, TAF1D, CKB, CXCL5, RSPO3, SERPINE2, STOM, MS4A6A, ACKR1, GUCA2A, FGL1, S100B, RNF213, RARRES1, ASIC4, ST3GAL6, SYT13, TCN1, NKG7, CBR3, SMIM24, MIA, ACAT2, PDLIM4, WNT4, PRSS8, GGT1, RNF223, RAMP1, NICOL1, CLDN1, LY6K, KCNJ8, MEIS2, KCNH2, PTPRC, CD37, CDH11, SMS, PSG4, CEACAM5, EIF4A2, TCF4, ACKR4, ADAMDEC1, ZEB1, NR4A2, CCL7, TNFRSF14, IL4I1, PFKFB2, GREM1, RBMS1, IFIT3, FIBIN, PDLIM2, RSPH1, MAN1A1, MYADM, ACP5, INHBB, ORM1, CTSS, MAP1A, CA12, SIGLEC15, SLC16A1, RARRES2, AHNAK, TSPAN15, ASPN, PRICKLE1, TMC5, LMCD1, TREM1, TACC3, ACSM3, RUNX2, CDK5R2, CXCL11, AADAC, PPP1R14A, CELA3B, PNLIPRP1, CIROZ, SMIM3, SLC1A5, EGFLAM, FBLN1, NOTCH4, FAM240C, AP2S1, NEUROD1, BGN, TP53I11, E2F1, PGF, VGF, HAS1, APCDD1, CP, CYBRD1, BST2, SLAMF8, C1orf122, DNAJC12, PDLIM3, CRYBA2, FHL3, TIPE1, CXCL1, AK6, GNMT, CALCA, CYTL1, PRDM1, INTS13, ABI3, HOXB5, KRTAP21-2, PNMT, EMP1, CFAP144, FCGR3A, FBXO32, HPGD, EMILIN1, COL6A2, HLA-DMA, ITGAX, CSF3, IL6, SH2D2A, SBSN, FAT3, TMSB4X, H1-0, ADM, CSRNP1, SERPINA5, SLCO2A1, HTR2B, SCAI, ARG2, AK4, CTSD, SHISAL2B, FCRL2, MGLL, DNER, HIC1, SNAI2, SCG5, IL33R, MMP9, TAC1, FBLN2, VTN, FLNA, IRX4, BTNL8, STMN4, FDFT1, SORL1, MPZL3, FOLR1, LAMA4, LOXL2, SLC18A2, DAB2, TINAGL1, SOCS2, EHBP1L1, MAG, SPATS2L, FATE1, LYPD6B, CDKN1A, TCEAL2, HS3ST3A1, SDS, RBP5, BNIP3, POU2F2, MARCO, LDHB, MRAP2, GC, ACE, FFAR1, H4C8, FBLN5, ADH1B, AHSG, GRK5, SLIT3, COL7A1, GGT5, GNAS, ADAMTS1, SPINK4, LYZ, CHST1, FRMD6, ITGA5, ACTG1, TRIM54, PTPRE, LOXL4, PGC, PTPRB, C11orf96, SGCD, MEST, FABP4, PLAC9, TF, ELAVL4, ZC3H11D, S100A12, PRG4, SFRP1, CH25H, CD9, FSD1L, RAB11FIP1, SESN2, IFIT2, ANXA6, COMP, ASS1, PPP1R1A, TUBB1, TPD52, SQSTM1, NETO1, SOX7, CALU, PRELP, EREG, SLITRK6, GLA, KLF4, DNAAF1, ARSI, CTSE, RIN2, TYMP, TREM2, TMEM176B, MAF, KLK11, ELMO1, ZFP36L2, SERPINE1, TAMALIN, PAEP, COLEC12, SIX3, S100A6, SFRP4, RGS17, KRT15, SERPINF1, DRC11, XDH, MFAP4, GABRG2, THBS2, SPIB, CORO1A, PPP1R15A, IRS2, SUSD2, CAVIN3, CCN2, OLR1, RASGRP3, GNG4, BMP5, MYL6B, CCNL1, ETV1, NHERF2, C7, PTGIR, EDNRA, SRGN, TNFAIP6, TSPAN1, PLXND1, SPHK1, UNC5B, IGFBP3, CCL18, EDNRB, CSRP2, CLDN2, CYS1, DUOXA2, SCGB3A1, KLHL41, CRIP2, A1BG, COL1A2, SST, SERPINA10, ZNF331, APCDD1L, IFITM3, TNFSF14, LOXL1, SLC11A1, COA3, GYPC, MME, SLC44A4, SH2D1A, CD44, DNAJB9, HAS2, NR4A1, VCAN, GRM4, MAFB, ADGRF1, ERO1A, NPTX2, C5AR1, LCN6, RCL1, AURKC, GRAMD4, SERPINA3, SYP, MSMB, CCL26, HLA-G, CD3E, ADTRP, PLPP2, CERCAM, S100A1, ARHGAP29, SYT7, CDH13, ID2, COL9A3, COL6A3, ENTHD1, CYP26B1, GSTA2, TPSAB1, CCDC80, COL10A1, ATP1A1, PIR, PXDN, C2CD4A, C5orf58, NDUFA7, DLX6, SGIP1, C1QB, NOVA1, PHLDA1, DEPP1, CA3, IAPP, C12orf75, LAMC2, TRNP1, PTAFR, CTRL, EPAS1, FMOD, TYMS, SOX18, ACP3, HAND2, ANGPTL4, CST2, LMO1, PCOLCE, BAAT, AMBP, BTG2, MYCT1, IMMP1L, COL13A1, MACC1, SUCNR1, TMOD1, SCD, KLF2, MFSD2A, MT1X, GPR146, IER5L, MMP23B, LITAF, CYLD, PPARGC1A, NR0B1, ARL4C, CEP15, MMP11, ALDH1A2, EGR1, UGT2B15, LRG1, SELE, ADAMTS2, HSPB6, KIT, LAMA2, CTSH, UBE2S, CMKLR1, LAPTM5, CSF1, SPINK1, VEGFA, ADH1C, HSD17B12, PCDH17, MT1E, LPL, ANXA4, FGF18, FKBP10, LURAP1L, AKR1C4, FXYD6, S1PR2, SMIM31, DKK3, ROBO4, SCG3, DCDC2C, MRC1, S100A14, TRIM16, IL7R, BATF3, AGPAT5, LHFPL6, CXCL3, EPO, RHCG, RSAD2, COL3A1, FXYD3, IRAG2, FOSL1, SYNE1, WARS1, VSIR, S1PR1, DLL1, LRRC32, FLNC, HSPB8, CENPA, FCGR2B, SYT16, ZEB2, IMP3, PI15, TMEM213, HHLA2, ID4, ABI3BP, NKX2-3, LY6H, H2BC4, CTSC, KRT80, RGS2, SRD5A1, ID1, GAST, PLAUR, TSPAN7, COX7A1, BHLHE22, TIMP4, SLC34A2, CLIC4, DCDC2, ALB, CGA, BMP7, SLC6A8, CDO1, GPHA2, EEF1G, MYOC, TIMP3, BEX2, KLF10, SCNN1A, AMOTL2, FMO1, A4GALT, SLC4A4, GBP1, RFLNB, FOXQ1, FHL2, H1-10, CAMK2N1, GDF15, RHOJ, ERO1B, PARP16, GCNT3, KRT19, NFASC, OTOA, EGR3, MT1B, STEAP2, SLC43A1, INSM1, APOA2, SYT8, IFITM2, SYCN, TGFB1, TMEM255B, CYCS, PRSS23, TMEM70, FAIM2, HOXC8, CD163, TCF21, FAM180A, CLEC7A, TPP1, H2AC8, FABP3, RNF186, HSD11B1, FLRT2, RAC2, CREM, IFI27L2, SOX4, TRMT112, ITGA2, SLC30A2, INMT, CDC42EP2, CAMK2G, HOXC9, HSD17B14, TM7SF2, ANGPTL2, DNAJA4, GAS6, RNASE1, CA2, HBEGF, HILPDA, FADS1, ADORA3, H2AC25, VSTM2A, BMP2, SOX17, MXRA5, ENO2, F2RL3, PALLD, LAIR1, PLAAT4, NID1, TGFA, PDGFB, TTC36, NUPR1, TNNC1, LMO4, PFKFB3, MAFF, SIGLEC14, SERPINA1, MYC, JUP, PRUNE2, REG1B, S100P, FGG, ANXA9, F3, LRRC75A, MMP3, CADPS, FGF2, HSPE1, PSG9, SLC2A3, CD2, GPER1, RASD2, LUM, SLC7A8, POLG2, GAS7, ESM1, FOLR2, PTGER2, JCHAIN, SNRPN, SLC39A5, HLA-DRB5, CASR, PECAM1, SLC30A8, NUMBL, CNNM1, CDH5, SEC11C, KLF5, CYP3A4, NCKAP1L, KIAA0930, MAFG, HSPA1A, CDKN1C, GCG, IL1R1, CCDC85B, CEBPB, MSN, HLA-B, PDGFRA, IL17C, ZNF555, FLT1, G0S2, MAP1B, MMP12, IKBIP, S100A2, ATP4A, FCRLA, ECSCR, COL5A2, CREB3L1, KIF5C, UCHL1, TUBB2B, CLDN14, CCL4L2, SCD5, FCGR2A, MUCL3, THBD, DLC1, PLA2G2A, SOD3, TCIM, COL5A1, CCL28, TAGLN, PDE4B, EGR2, UGT2B4, TK1, CXCR4, GPIHBP1, CNIH2, HPGDS, PLA2G1B, SYNJ2, NAMPT, TAGLN3, LIPG, ENPP2, NR4A3, TSHZ2, ZNF556, NPY, MT1G, MXRA8, PLEK, S100A9, PTPRN, CHST8, CD3G, CPB1, ASPDH, RNASE7, CMTM3, FCN1, ADAMTS7, COL12A1, CELA2B, SEPTIN11, NIBAN1, PTGR1, VIM, MPRIP, RAB3B, ATP2A3, ANGPT2, SLC30A1, CD83, IGF1, MRGPRF, IL36RN, CTNNB1, OCA2, IVNS1ABP, CHI3L2, DLL4, EGR4, TEX54, PRR11, OLFM1, MARCKSL1, PTK7, CXCL8, HADH, ITGB6, TNFAIP2, CFAP65, CCL3, VCAM1, LDB2, REG4, TGM2, TPSB2, SLC5A10, SUSD4, SPON2, RGL4, TTC39A, ITGBL1, SHC2, SOCS3, IFI6, AKR1C1, CCN4, ADAMTS4, PSG5, FILIP1L, MFAP5, PLCH2, CIT, ACTA1, WRAP53, F10, PAPSS2, DGKI, RECQL, ASB9, FAM110D, VSTM4, PALMD, NTRK2, TRAF1, DPT, ASCL2, SCTR, BASP1, MT1A, S1PR3, TRIB3, FXYD5, RDH8, TYROBP, MYLIP, TMEM141, GAL, TMEM14A, AKAP12, VIP, GLS, BAMBI, CCR7, WFDC2, TNFRSF1B, CCL19, CYYR1, NEK9, IER5, BARX1, GNG11, DUSP5, ASGR1, ADGRF5, COL2A1, NMT2, CCND1, ANXA1, PLCG2, SFRP2, RTL8C, GADD45G, LIMD2, PSCA, KCNMB1, GSTO1, ASNS, IL1B, DUSP2, CASP1, FAM43A, PHLDB2, NCK2, FCGBP, SLC40A1, COL15A1, RRAD, FEV, STX11, PLOD2, HSPD1, ORAI1, HEPACAM2, CEACAM7, PRSS1, SLC38A4, PDIA4, MTLN, SMIM5, HOXB6, GATM, SYT4, CHST4, DRD4, CLMP, AGXT, RBP7, LOC124900418, SNTG2, BAG2, CAV2, ABCC8, EHD2, SEPTIN6, LEFTY1, ZBED11, BCL2A1, C11orf87, CDH19, SLC25A37, ICAM3, PFN2, RHOQ, GPNMB, GSG1, PCDH12, HAMP, FOXM1, JUND, GPX8, ZG16, SFTA2, PM20D1, COLEC11, PPP1R1B, GAP43, BCO2, CEBPD, PLPP3, MT2A, MT1M, CD53, FGA, SAMSN1, ALDH1A1, FBN1, CD52, TMEM61, RFX6, TDO2, HHATL, IL21R, EEF1A2, THY1, RCN3, CLDN3, ITIH5, REM1, SNCB, ADGRL4, SAMD11, DUSP6, FMN2, GCH1, ZNF620, NCAM1, SDC2, GPRC5B, HSP90AA1, HEY1, PRMT2, FFAR2, FSCN1, PPY, SOX9, IFI27, KCNE4, ATP1B1, AKR1B10, RFX2, ENPEP, PGK1, PCSK1, STMN1, UGCG, FOXF2, POSTN, IL32, MROH8, LRRC39, DES, RAB3C, CDKN2A, MX1, LRRC10B, ZNF165, TMSB10, INAFM1, MSR1, H1-2, CCL11, KRT18, CLEC11A, SDC4, COXFA4L2, PTMS, CD86, CRIP1, UCN3, H2AC6, RND3, CADM3, IGFBP4, TPM2, LGALS9, GPC3, MAB21L4, ENTPD3, S100A11, PTHLH, GPM6A, CRABP1, RGS3, LMO3, LMO2, RCSD1, GABRD, TUBA1B, C1R, HLA-DQA1, EPHA2, MMP2, RAET1L, IFI30, NREP, HEYL, ODAM, CYBB, FAM167B, LTBP2, PKIG, IRX2, CTNNAL1, HMX2, NNMT, SHC4, PRSS3, LSMEM1, CYP2C9, LY86, ITGB5, DUSP1, RGS4, LXN, DDIT4, SLC12A2, SDCBP2, VMO1, BEX1, LDLR, FOS, ISL1, ID3, TMEM158, ACOT13, AKR7A3, CD47, TTN, NPNT, NEDD9, RPH3AL, TUNAR, RAB34, SH3BP5, DIPK2B, PEMT, HOPX, CST1, RASL11A, VAMP2, PCK1, DPP6, CDC42EP5, BDKRB1, UCN, KLF6, CAVIN1, TTYH1, DZIP3, GSTA1, TMEM176A, TCEAL5, WNT5A, ABCC3, CTSK, TCF15, VNN1, SNAI1, HSPH1, MAOB, HLA-DRA, NMB, STEAP1, SEMA3E, IGFBP2, PRAF2, IGSF6, MGP, APOE, SERPINA4, TDRD9, GUCA2B, MMP1, BHLHE40, TFPI2, TUBB2A, IER3, FOXS1, C18orf32, CILP, BIRC3, HMMR, KRT23, CD93, PDE1A, CNN1, STEAP4, GAD2, MOXD1, GPR68, INS, HSPA8, PSG3, CRISPLD2, MNS1, CRP, APOLD1, CCL21, EBF1, TSPAN13, TIPARP, RHOH, NTS, SRPX2, CYBA, SLFN5, LILRB2, DAAM1, TNFAIP3, COL14A1, HEG1, PTGDS, ADAMTS12, ZNF385D, TCHH, OAF, AQP3, GIMAP7, TSC22D1, HSPA1B, HSPA6, DDR2, CPM, TEX14, UPK1B, ARX, GP2, ATP1B3, LYPD1, SPI1, SEPTIN4, PKIB, NPDC1, RGCC, CRLF1, TRH, IDS, RHOV, NUSAP1, DPYSL2, MSX1, PTX3, AK5, CELF5, ZSWIM4, QPRT, SULT2B1, FADS2, CNN3, STC1, CD68, BMP1, IL18, CITED4, DNAJC18, ASPM, CPA2, TSPAN18, NFKBIA, RBP4, MFGE8, LGSN, ITGA3, CLDN5, PEG10, CLEC2B, RUNX1, EDN1, SNAPC1, SGK1, VTCN1, CCDC102B, REG3G, LILRB1, PODXL, CITED2, SMIM29, SERTAD1, PLPP1, TMEM45B, CABP1, CLRN3, AGR2, BNC2, PAX6, LGALS4, CAVIN2, CD34, CFAP95, CRTAP, TUBA1A, MSMO1, OLFM4, MYEOV
